Paper: PMC5206706
Gene lists read by software from the paper's tables and supplementary files (Rummagene). Names were converted to human gene symbols, whatever the organism studied; row order is not kept.

Column: srep39921-s3.txt--ENSG00000187144
Caption: Supplementary Table S3
Genes (534): A2ML1, A4GALT, AARS2, ABCA5, ABCB1, ABI3, ACKR3, ACSBG1, ACVR1C, ADAMTS4, ADGRF3, ADHFE1, ADORA2B, ADPRH, ADRA1D, AFAP1L2, AFF3, AHR, AIFM2, AKAP5, ANKRD36, ANXA1, APOA2, APOBEC3H, ARHGAP6, ARHGEF25, ARHGEF6, ARID4B, ARID5A, ARRDC2, ARSG, ARTN, ASB2, ATG4A, ATP6V0C, ATP6V1E1, ATP6V1G2, ATXN7L2, B3GALT4, B3GAT2, BCAS2, BCL2L10, BMP2K, BTBD6, BTF3, C1QTNF6, C1S, C1orf94, C2CD4C, C2orf42, C3orf70, C5orf63, CA12, CAB39L, CACNA1E, CAMK2B, CARMIL2, CASP10, CAV2, CCDC120, CCDC134, CCDC142, CCDC184, CCDC191, CCDC57, CCNA1, CD44, CDC123, CDC42EP1, CDC50B, CDH6, CDH8, CDK5R2, CDKN1C, CDYL2, CELF5, CEND1, CFAP119, CFAP298, CFTR, CHIC2, CHMP2A, CHST9, CIAO2A, CIITA, CKS1B, CMSS1, CNIH1, CNIH4, CNTFR, CNTNAP2, CNTNAP3, COG8, COL2A1, COX17, COX7B, CPEB2, CRIP1, CRLF1, CRTC3, CRYBB1, CTSH, CWC27, CX3CL1, CYBRD1, CYCS, CYP4X1, DACT2, DAZL, DCAF13, DDR2, DDX47, DEPDC4, DESI2, DGKI, DHPS, DHRS4L2, DHRSX, DIPK1A, DIRAS1, DISC1, DLC1, DNAH14, DNAJC7, DNM3, DPEP3, DPPA2, DTYMK, DUSP6, ECH1, EEFSEC, EFNA1, EGFL6, EIF2S1, ELF3, ELMO1, ELN, EMID1, EPG5, EPHA3, EPHB3, EPHX4, EPRS1, ERO1B, EVPL, F11R, F8, FAM110C, FAM133A, FAM184B, FBLL1, FBP1, FDFT1, FDPS, FDXACB1, FGF19, FIBP, FLVCR1, FOLR1, FOXA2, FRRS1L, FRZB, FUT4, GABRP, GADD45G, GAS2L1, GAS6, GINS2, GLIPR2, GOLGA6L9, GPHN, GPM6A, GRIK2, GRIK4, GTF2IRD2, GUCY2C, H3-3A, H6PD, HAAO, HAND2, HAPLN1, HAS1, HBEGF, HCFC2, HDAC11, HGSNAT, HHLA1, HIGD1A, HIP1R, HLA-DMB, HLA-DPA1, HLA-DQB1, HM13, HMGN2, HMSD, HRC, HS3ST5, HSD17B6, HSP90AB1, HSPA12A, HSPH1, HTR7, IER5L, IFIH1, IGFBP5, IGFBPL1, IK, IL10RB, IL11RA, IL12RB2, ILDR2, ILF2, IMMP1L, INSYN1, IPCEF1, IQCC, IQUB, IRF4, ISG20, ITLN2, JAK2, JAKMIP1, JUN, KATNAL2, KCNE1, KCNE3, KCNJ11, KCNJ12, KCTD12, KCTD3, KDELR3, KDM6B, KLF4, KLHDC8A, KLHL27, KLHL32, KLK1, L3MBTL1, LAMTOR2, LBHD1, LEF1, LEPROTL1, LHX5, LIF, LIX1, LMBRD1, LPAR6, LRGUK, LRIF1, LRRC61, LRRC8C, LRRC8E, LRRN2, LTAP1, LYSMD2, MAGEA4, MAGED2, MAMSTR, MAOA, MAP7D2, MAPKBP1, MARCHF9, MCM9, MDGA1, MDH1B, MEIS3, MGAT3, MGAT4A, MIB2, MICAL1, MMACHC, MMP11, MPZ, MRPL18, MRPL36, MRPL39, MRPL48, MRPL53, MRPL55, MRPS18C, MRPS35, MSH5, MT1E, MT1G, MTUS1, MUC4, MYH2, MYL6, MYO15A, MYO3A, MZF1, NAAA, NACA, NCALD, NDUFA8, NDUFB3, NEFH, NFKB2, NICOL1, NIPSNAP1, NOCT, NOP58, NPM1, NPPC, NPY, NRK, NRN1L, NTF3, NUDT13, NXPH4, ODC1, OGDHL, OLA1, OLFML2B, OLIG3, P2RX5, PAFAH1B3, PAICS, PAQR6, PARD6A, PARP1, PBX1, PCDH19, PCDH9, PCDHA9, PCDHAC1, PCDHB15, PCLAF, PDE6G, PDGFC, PDLIM4, PEG10, PHLDA2, PHYHD1, PKIB, PKNOX2, PLA2R1, PLCD1, PLCL2, PLEKHH2, PLPPR4, PLSCR4, PLXNA4, PMF1-BGLAP, POLH, PPFIA2, PPP1R15A, PPP1R16B, PPP6R2, PRCP, PRDM15, PRDX2, PROS1, PRR5L, PRRG4, PSD, PSD4, PSMA4, PSMB5, PSMD11, PTGES, PTTG1, PUS10, PXDC1, PYROXD2, PYY, RAN, RAPGEF4, RASD1, RBAK-RBAKDN, RBFOX1, RBM44, RBMS3, RDH10, RECQL, REM2, RGPD3, RGPD8, RGS5, RHBDL3, RILP, RNASET2, RNF25, RPL28, RPL29, RPL41, RPS3A, RPS7, RTL8B, RUBCNL, S100A14, S1PR5, SACK1E, SARNP, SCML1, SCN4B, SEC14L2, SEC14L4, SELENOF, SERP2, SH2D2A, SHC2, SHISA2, SLA, SLC13A4, SLC18A2, SLC1A2, SLC22A5, SLC25A13, SLC25A16, SLC25A20, SLC2A2, SLC35D2, SLC5A12, SLC6A16, SLC9A5, SLC9C1, SLCO1C1, SLIT2, SLIT3, SMARCE1, SMOC2, SMOX, SMTN, SNIP1, SNRPG, SNTG2, SNURF, SOX7, SPATA6L, SPINK5, SPTBN4, SPTLC3, SREK1IP1, SRP14, SSR2, ST3GAL5, STAC2, STARD10, STXBP5, STXBP6, STYK1, SUMO1, SYNE1, SYP, SYT3, SYT7, SYTL2, TADA2B, TAFA2, TAGLN3, TAPT1, TCTN1, TECPR1, TFPI, THRAP3, TIGD6, TIMM17A, TLL2, TMEM120B, TMEM132D, TMEM18, TMEM187, TMEM221, TMEM238, TMEM255B, TMEM268, TMEM63C, TMEM88, TMEM8B, TNFRSF25, TNNI1, TOMM20, TPM3, TRAPPC4, TRHDE, TRIM35, TRIM56, TRIM66, TRIM69, TRPM6, TSHZ2, TSNARE1, TTBK1, TTLL3, TUSC1, TXNDC11, UAP1L1, UBB, UFC1, UNC13D, UNC93B1, UQCRB, USP18, USP6, VSNL1, WDR12, WDR72, WFIKKN1, WHR1, YAE1, YWHAG, ZBED1, ZBTB20, ZC3H14, ZCWPW1, ZDBF2, ZDHHC11B, ZEB1, ZFAND1, ZMYND10, ZNF211, ZNF335, ZNF354B, ZNF385D, ZNF417, ZNF432, ZNF467, ZNF497, ZNF514, ZNF528, ZNF546, ZNF560, ZNF568, ZNF585A, ZNF630, ZNF644, ZNF667, ZNF732, ZNF737, ZNF783, ZNF790, ZNF805, ZSWIM3

Column: srep39921-s3.txt--RECQL
Caption: Supplementary Table S3
Genes (548): A2ML1, A4GALT, AARS2, ABCA5, ABCB1, ABI3, ACKR3, ACSBG1, ACVR1C, ADAMTS4, ADGRF3, ADHFE1, ADORA2B, ADPRH, ADRA1D, ADRA2B, AFAP1L2, AFF3, AHR, AIFM2, AKAP5, ANKRD36, ANXA1, APOA2, APOBEC3H, ARHGAP6, ARHGEF25, ARHGEF6, ARID4B, ARID5A, ARRDC2, ARSG, ARTN, ASB2, ATG4A, ATP6V0C, ATP6V1E1, ATP6V1G2, ATXN7L2, B3GALT4, B3GAT2, BCAS2, BCL2L10, BMP2K, BTBD6, BTBD8, BTF3, C1QTNF6, C1S, C1orf94, C2CD4C, C2orf42, C3orf70, C5orf63, CA12, CAB39L, CACNA1E, CAMK2B, CARMIL2, CASP10, CAV2, CCDC120, CCDC134, CCDC142, CCDC184, CCDC191, CCDC57, CCNA1, CD44, CDC123, CDC42EP1, CDC50B, CDH6, CDH8, CDK5R2, CDKN1C, CDYL2, CELF5, CEND1, CFAP119, CFAP298, CFTR, CHIC2, CHMP2A, CHST9, CIAO2A, CIITA, CKS1B, CMSS1, CNIH1, CNIH4, CNTFR, CNTNAP2, CNTNAP3, COG8, COL2A1, COX17, COX7B, CPEB2, CRIP1, CRLF1, CRTC3, CRYBB1, CTSH, CWC27, CX3CL1, CYBRD1, CYCS, CYP4X1, DACT2, DAZL, DCAF13, DDR2, DDX47, DEPDC4, DESI2, DGKI, DHPS, DHRS4L2, DHRSX, DIPK1A, DIRAS1, DISC1, DLC1, DNAH14, DNAJC7, DNM3, DPEP3, DPPA2, DTYMK, DUSP6, ECH1, EEFSEC, EFNA1, EGFL6, EIF2S1, ELF3, ELMO1, ELN, EMID1, EPG5, EPHA3, EPHB3, EPHX4, EPRS1, ERO1B, EVPL, F11R, F8, FAM110C, FAM133A, FAM184B, FBLL1, FBP1, FDFT1, FDPS, FDXACB1, FGF19, FIBP, FLVCR1, FOLR1, FOXA2, FRRS1L, FRZB, FUT4, GABRP, GADD45G, GAS2L1, GAS6, GGNBP2, GINS2, GLIPR2, GOLGA6L9, GPHN, GPM6A, GRIK2, GRIK4, GTF2IRD2, GUCY2C, H2AC14, H2AC8, H2BC17, H3-3A, H4C14, H6PD, HAAO, HAND2, HAPLN1, HAS1, HBEGF, HCFC2, HDAC11, HGSNAT, HHLA1, HIGD1A, HIP1R, HLA-DMB, HLA-DPA1, HLA-DQB1, HM13, HMGN2, HMSD, HRC, HS3ST5, HSD17B6, HSP90AB1, HSPA12A, HSPH1, HTR7, IER5L, IFIH1, IGFBP5, IGFBPL1, IK, IL10RB, IL11RA, IL12RB2, ILDR2, ILF2, IMMP1L, INSYN1, IPCEF1, IQCC, IQUB, IRF4, ISG20, ITLN2, JAK2, JAKMIP1, JUN, KATNAL2, KCNE1, KCNE3, KCNJ11, KCNJ12, KCTD12, KCTD3, KDELR3, KDM6B, KLF4, KLHDC8A, KLHL27, KLHL32, KLK1, L3MBTL1, LAMTOR2, LEF1, LEPROTL1, LHX5, LIF, LIX1, LMBRD1, LPAR6, LRGUK, LRIF1, LRRC61, LRRC8C, LRRC8E, LRRN2, LTAP1, LYSMD2, MAGEA4, MAGED2, MAMSTR, MAOA, MAP7D2, MAPKBP1, MARCHF9, MCM9, MDGA1, MDH1B, MEIS3, MGAT3, MGAT4A, MIB2, MICAL1, MMACHC, MMP11, MPZ, MRPL18, MRPL36, MRPL39, MRPL48, MRPL53, MRPL55, MRPS18C, MRPS21, MRPS35, MSH5, MT1E, MT1G, MTUS1, MUC4, MYH2, MYL6, MYO15A, MYO3A, MZF1, NAAA, NACA, NATD1, NBPF11, NCALD, NDUFA8, NDUFB3, NEFH, NFKB2, NICOL1, NIPSNAP1, NOCT, NOP58, NPM1, NPPC, NPY, NRK, NRN1L, NTF3, NUDT13, NXPH4, ODC1, OGDHL, OLA1, OLFML2B, OLIG3, P2RX5, PAFAH1B3, PAICS, PAQR6, PARD6A, PARP1, PBX1, PCDH19, PCDH9, PCDHA9, PCDHAC1, PCDHB15, PCLAF, PDE6G, PDGFC, PDLIM4, PEG10, PHLDA2, PHYHD1, PKIB, PKNOX2, PLA2R1, PLCD1, PLCL2, PLEKHH2, PLPPR4, PLSCR4, PLXNA4, PMF1-BGLAP, POLH, PPFIA2, PPIAL4D, PPP1R15A, PPP1R16B, PPP6R2, PRCP, PRDM15, PRDX2, PROS1, PRR5L, PRRG4, PSD, PSD4, PSMA4, PSMB5, PSMD11, PTGES, PTTG1, PUS10, PXDC1, PYROXD2, PYY, RAN, RAPGEF4, RASD1, RBAK-RBAKDN, RBFOX1, RBM44, RBMS3, RDH10, REM2, RGPD3, RGPD8, RGS5, RHBDL3, RILP, RNASET2, RNF25, RPL28, RPL29, RPL41, RPS3A, RPS7, RTL8B, RUBCNL, S100A14, S1PR5, SACK1E, SARNP, SCML1, SCN4B, SEC14L2, SEC14L4, SELENOF, SERP2, SH2D2A, SHC2, SHISA2, SLA, SLC13A4, SLC18A2, SLC1A2, SLC22A5, SLC25A13, SLC25A16, SLC25A20, SLC2A2, SLC35D2, SLC5A12, SLC6A16, SLC9A5, SLC9C1, SLCO1C1, SLIT2, SLIT3, SMARCE1, SMOC2, SMOX, SMTN, SNIP1, SNRPG, SNTG2, SNURF, SOX7, SPATA21, SPATA6L, SPINK5, SPTBN4, SPTLC3, SRCIN1, SREK1IP1, SRP14, SSR2, ST3GAL5, STAC2, STARD10, STXBP5, STXBP6, STYK1, SUMO1, SYNE1, SYP, SYT3, SYT7, SYTL2, TADA2B, TAFA2, TAGLN3, TAPT1, TCTN1, TECPR1, TFPI, THRAP3, TIGD6, TIMM17A, TLL2, TMEM120B, TMEM132D, TMEM18, TMEM187, TMEM221, TMEM238, TMEM255B, TMEM268, TMEM63C, TMEM88, TMEM8B, TNFRSF25, TNNI1, TOMM20, TPM3, TRAPPC4, TRHDE, TRIM35, TRIM56, TRIM66, TRIM69, TRPM6, TSHZ2, TSNARE1, TTBK1, TTLL3, TUSC1, TXNDC11, UAP1L1, UBB, UFC1, UNC13D, UNC93B1, UQCRB, USP18, USP6, VSNL1, WASHC2A, WDR12, WDR72, WFIKKN1, WHR1, YAE1, YWHAG, ZBED1, ZBTB20, ZC3H14, ZCWPW1, ZDBF2, ZDHHC11B, ZEB1, ZFAND1, ZMYND10, ZNF211, ZNF229, ZNF335, ZNF354B, ZNF385D, ZNF417, ZNF432, ZNF467, ZNF488, ZNF497, ZNF514, ZNF528, ZNF546, ZNF560, ZNF568, ZNF585A, ZNF630, ZNF644, ZNF667, ZNF732, ZNF737, ZNF783, ZNF790, ZNF805, ZSWIM3
